Paper: PMC11735403 (part 1 of 5)
Gene lists read by software from the paper's tables and supplementary files (Rummagene). Names were converted to human gene symbols, whatever the organism studied; row order is not kept.

Column: 41588_2024_2014_MOESM3_ESM.xlsx-3_G3_GISTIC_amp-12q24_33
Genes (125): AACS ABCB9 ACADS ADGRD1 ANAPC5 ANKLE2 ARL6IP4 ATP6V0A2 B3GNT4 BCL7A BICDL1 BRI3BP C12orf43 CABP1 CAMKK2 CCDC60 CCDC62 CCDC92 CDK2AP1 CFAP251 CHFR CIT CLIP1 COQ5 COX6A1 DDX51 DDX55 DENR DHX37 DIABLO DNAH10 DYNLL1 EIF2B1 EP400 FBRSL1 FZD10 GALNT9 GATC GCN1 GLT1D1 GOLGA3 GTF2H3 HCAR1 HCAR2 HCAR3 HIP1R HNF1A HPD HSPB8 IL31 KDM2B KMT5A KNTC1 LRRC43 MLEC MLXIP MMP17 MORN3 MPHOSPH9 MSI1 MTRFR NCOR2 NOC4L OASL OGFOD2 ORAI1 P2RX2 P2RX4 P2RX7 PGAM5 PITPNM2 PIWIL1 PLA2G1B POLE POP5 PRKAB1 PSMD9 PUS1 PXMP2 PXN RAB35 RAN RFLNA RHOF RILPL1 RILPL2 RIMBP2 RNF10 RNF34 RPLP0 RSRC2 SBNO1 SCARB1 SETD1B SFSWAP SIRT4 SLC15A4 SNRNP35 SPPL3 SRRM4 SRSF9 STX2 SUDS3 TAOK3 TCTN2 TMED2 TMEM120B TMEM132B TMEM132C TMEM132D TMEM233 TRIAP1 UBC ULK1 UNC119B VPS33A VPS37B ZCCHC8 ZNF10 ZNF140 ZNF26 ZNF268 ZNF605 ZNF664 ZNF84

Column: 41588_2024_2014_MOESM3_ESM.xlsx-3_G3_GISTIC_amp-14q32_33
Genes (17): AHNAK2 BRF1 BTBD6 CDCA4 CEP170B CLBA1 CRIP1 CRIP2 GPR132 JAG2 MTA1 NUDT14 PACS2 PLD4 TEDC1 TEX22 TMEM121

Column: 41588_2024_2014_MOESM3_ESM.xlsx-3_G3_GISTIC_amp-12p13_32
Genes (44): ADIPOR2 AKAP3 ANO2 B4GALNT3 CACNA1C CACNA2D4 CCDC77 CCND2 CRACR2A DCP1B DYRK4 ERC1 FBXL14 FERRY3 FGF23 FGF6 FKBP4 FOXM1 GALNT8 IQSEC3 ITFG2 KCNA1 KCNA5 KCNA6 KDM5A LRTM2 NDUFA9 NINJ2 NRIP2 NTF3 PARP11 PRMT8 RAD51AP1 RAD52 RHNO1 SLC6A12 SLC6A13 TEAD4 TIGAR TSPAN9 TULP3 VWF WNK1 WNT5B

Column: 41588_2024_2014_MOESM3_ESM.xlsx-3_G3_GISTIC_amp-19q13_43; 41588_2024_2014_MOESM3_ESM.xlsx-5_G4_GISTIC_amp-19q13_43
Genes (8): CHMP2A MZF1 SLC27A5 TRIM28 UBE2M ZBTB45 ZNF324 ZNF446

Column: 41588_2024_2014_MOESM3_ESM.xlsx-3_G3_GISTIC_amp-3p22_2
Genes (5): ACVR2B EXOG SCN10A SCN5A XYLB

Column: 41588_2024_2014_MOESM3_ESM.xlsx-3_G3_GISTIC_amp-7q21_2
Genes (11): AKAP9 ANKIB1 CDK6 CYP51A1 FAM133B GATAD1 KRIT1 LRRD1 MTERF1 PEX1 RBM48

Column: 41588_2024_2014_MOESM3_ESM.xlsx-3_G3_GISTIC_amp-3p25_3
Genes (96): ANKRD28 ARL8B ARPC4 ARPC4-TTLL3 ATG7 ATP2B2 BHLHE40 BRK1 BRPF1 BTD CAMK1 CAND2 CAPN7 CAV3 CCDC174 CHCHD4 CHL1 CIDEC CNTN4 CNTN6 COLQ CPNE9 CRBN CRELD1 DAZL DPH3 EAF1 EDEM1 EMC3 FAM194C FANCD2 FANCD2OS FBLN2 FGD5 GALNT15 GHRL GRIP2 GRM7 HACL1 HDAC11 HRH1 IL17RC IL17RE IL5RA IQSEC1 IRAK2 ITPR1 JAGN1 LHFPL4 LMCD1 LRRN1 LSM3 METTL6 MKRN2 MRPS25 MTMR14 NR2C2 NUP210 OGG1 OXNAD1 OXTR PLCL2 PPARG PRRT3 RAD18 RAF1 RBSN RFTN1 RPL32 RPUSD3 SEC13 SETD5 SETMAR SH3BP5 SLC6A1 SLC6A11 SLC6A6 SRGAP3 SSUH2 SUMF1 SYN2 TADA3 TAMM41 TATDN2 TBC1D5 THUMPD3 TIMP4 TMEM40 TMEM43 TRNT1 TSEN2 TTLL3 VGLL4 VHL WNT7A XPC

Column: 41588_2024_2014_MOESM3_ESM.xlsx-4_G3_GISTIC_del-5q35_3
Genes (122): ADAMTS2 ARL10 ATP6V0E1 B4GALT7 BNIP1 BOD1 BTNL3 BTNL8 BTNL9 C5orf47 C5orf58 CANX CBY3 CDHR2 CLK4 CLTB CNOT6 COL23A1 CPEB4 CPLX2 CREBRF DBN1 DDX41 DOCK2 DOK3 DRD1 DUSP1 EFCAB9 EIF4E1B ERGIC1 F12 FAF2 FAM153A FAM193B FBXW11 FGF18 FGFR4 FLT4 FOXI1 GABRP GFPT2 GMCL2 GPRIN1 GRK6 GRM6 HIGD2A HK3 HNRNPAB HNRNPH1 HRH2 INSYN2B KCNIP1 KCNMB1 KIAA1191 LCP2 LMAN2 LTC4S MAML1 MAPK9 MGAT1 MGAT4B MRNIP MSX2 MXD3 N4BP3 NEURL1B NHP2 NKX2-5 NOP16 NPM1 NSD1 NSG2 OR2V2 OR2Y1 OR4F16 OR4F29 OR4F3 PDLIM7 PFN3 PHYKPL PRELID1 PROP1 PRR7 RAB24 RACK1 RANBP17 RASGEF1C RGS14 RMND5B RNF130 RNF44 RPL26L1 RUFY1 SCGB3A1 SFXN1 SH3PXD2B SIMC1 SLC34A1 SNCB SPDL1 SQSTM1 STC2 STK10 TBC1D9B THOC3 TLX3 TMED9 TRIM41 TRIM52 TRIM7 TSPAN17 UBTD2 UIMC1 UNC5A ZFP2 ZFP62 ZNF346 ZNF354A ZNF354B ZNF354C ZNF454 ZNF879

Column: 41588_2024_2014_MOESM3_ESM.xlsx-4_G3_GISTIC_del-4p14
Genes (13): APBB2 CHRNA9 KLB LIAS N4BP2 NSUN7 PDS5A RBM47 RHOH RPL9 SMIM14 UBE2K UGDH

Column: 41588_2024_2014_MOESM3_ESM.xlsx-4_G3_GISTIC_del-9q34_13
Genes (38): ABO ADAMTS13 ADAMTSL2 AK8 BARHL1 BRD3 BRD3OS CACFD1 CEL COL5A1 DBH DDX31 FAM163B FCN1 FCN2 GBGT1 GFI1B GTF3C4 GTF3C5 MED22 MYMK OBP2B OLFM1 RALGDS REXO4 RPL7A RXRA SARDH SLC2A6 SPACA9 STKLD1 SURF1 SURF2 SURF4 SURF6 TSC1 VAV2 WDR5

Column: 41588_2024_2014_MOESM3_ESM.xlsx-4_G3_GISTIC_del-16p13_3
Genes (104): ABCA3 ANTKMT ARHGDIG AXIN1 BAIAP3 BRICD5 C1QTNF8 CACNA1H CAPN15 CASKIN1 CCDC154 CCDC78 CHTF18 CIAO3 CLCN7 CRAMP1 DECR2 DNASE1L2 E4F1 ECI1 EME2 FAHD1 FAM234A FBXL16 GFER GNG13 GNPTG HAGH HAGHL HBA1 HBA2 HBM HBQ1 HBZ HS3ST6 IFT140 IGFALS JMJD8 LMF1 LUC7L MAPK8IP3 MCRIP2 MEIOB METRN METTL26 MLST8 MPG MRPL28 MRPS34 MSLN MSRB1 NDUFB10 NHERF2 NHLRC4 NME3 NME4 NOXO1 NPRL3 NPW NTHL1 NUBP2 PDIA2 PGAP6 PGP PIGQ PKD1 POLR3K PRR35 PTX4 RAB11FIP3 RAB26 RAB40C RGS11 RHBDF1 RHBDL1 RHOT2 RNF151 RNPS1 RPL3L RPS2 RPUSD1 SNRNP25 SOX8 SPSB3 SSTR5 STUB1 SYNGR3 TBL3 TELO2 TMEM204 TPSAB1 TPSB2 TPSD1 TPSG1 TRAF7 TSC2 TSR3 UBE2I UNKL UQCC4 WDR24 WDR90 WFIKKN1 ZNF598

Column: 41588_2024_2014_MOESM3_ESM.xlsx-4_G3_GISTIC_del-2q33_2
Genes (8): ABI2 BMPR2 CARF CYP20A1 FAM117B ICA1L NBEAL1 WDR12

Column: 41588_2024_2014_MOESM3_ESM.xlsx-4_G3_GISTIC_del-3q23
Genes (9): ATP1B3 ATR GK5 GRK7 PLS1 RNF7 TFDP2 TRPC1 XRN1

Column: 41588_2024_2014_MOESM3_ESM.xlsx-4_G3_GISTIC_del-7q11_21
Genes (88): ABHD11 ASL AUTS2 BAZ1B BCL7B BUD23 CALN1 CASTOR2 CCL24 CCL26 CCT6A CHCHD2 CLDN3 CLDN4 CLIP2 CRCP DNAJC30 DTX2 EIF4H ELN ERV3-1 FKBP6 FZD9 GALNT17 GTF2I GTF2IRD1 GTF2IRD2 GTF2IRD2B GUSB HIP1 HSPB1 KCTD7 LAT2 LIMK1 MDH2 METTL27 MLXIPL MRPS17 NCF1 NIPSNAP2 NSUN5 PHKG1 POM121 POM121C POMZP3 POR PSPH RABGEF1 RCC1L RFC2 RHBDD2 SBDS SPDYE5 SPDYE8 SRRM3 SSC4D STX1A STYXL1 SUMF2 TBL2 TMEM120A TMEM248 TMEM270 TPST1 TRIM50 TRIM73 TRIM74 TYW1 TYW1B UPK3B VKORC1L1 VOPP1 VPS37D YWHAG ZNF107 ZNF117 ZNF138 ZNF273 ZNF479 ZNF679 ZNF680 ZNF713 ZNF716 ZNF727 ZNF735 ZNF736 ZNF92 ZP3

Column: 41588_2024_2014_MOESM3_ESM.xlsx-4_G3_GISTIC_del-17q12
Genes (27): AATF ACACA C17orf78 CCL3 CCL3L1 CCL3L3 CCL4 CCL4L1 CCL4L2 DDX52 DHRS11 DUSP14 GGNBP2 HNF1B LHX1 MRM1 MYO19 PIGW SYNRG TADA2A TBC1D3 TBC1D3B TBC1D3C TBC1D3F TBC1D3G TBC1D3H ZNHIT3

Column: 41588_2024_2014_MOESM3_ESM.xlsx-4_G3_GISTIC_del-20p13
Genes (15): C20orf96 CSNK2A1 DEFB125 DEFB126 DEFB127 DEFB128 DEFB129 DEFB132 NRSN2 RBCK1 SOX12 TBC1D20 TCF15 TRIB3 ZCCHC3

Column: 41588_2024_2014_MOESM3_ESM.xlsx-4_G3_GISTIC_del-8p23_1
Genes (99): AGPAT5 ANGPT2 ARHGEF10 ASAH1 BLK C8orf48 C8orf74 CLDN23 CLN8 CNOT7 CSMD1 CTSB DEFA1 DEFA1B DEFA3 DEFA4 DEFA5 DEFA6 DEFB1 DEFB103A DEFB103B DEFB104A DEFB104B DEFB105A DEFB105B DEFB106A DEFB106B DEFB107A DEFB107B DEFB109B DEFB130A DEFB134 DEFB135 DEFB136 DEFB4A DEFB4B DLC1 DLGAP2 ERI1 ERICH1 FAM167A FAM86B1 FAM86B2 FAM90A10 FAM90A13 FAM90A14 FAM90A18 FAM90A19 FAM90A20 FAM90A5 FAM90A7 FAM90A8 FAM90A9 FBXO25 FDFT1 FGF20 FGL1 GATA4 KBTBD11 LONRF1 MCPH1 MFHAS1 MICU3 MSR1 MSRA MTMR7 MTMR9 MTUS1 MYOM2 NAT1 NAT2 NEIL2 OR4F21 PCM1 PDGFRL PINX1 PPP1R3B PRAG1 PRSS55 PSD3 RP1L1 SGCZ SLC35G5 SLC7A2 SOX7 SPAG11A SPAG11B TDRP TNKS TRMT9B TUSC3 USP17L2 VPS37A XKR5 XKR6 ZDHHC2 ZNF596 ZNF705D ZNF705G

Column: 41588_2024_2014_MOESM3_ESM.xlsx-4_G3_GISTIC_del-1p35_3
Genes (14): ATP5IF1 DNAJC8 EYA3 GMEB1 MED18 PHACTR4 PTAFR RAB42 RCC1 SESN2 TAF12 TRNAU1AP XKR8 YTHDF2

Column: 41588_2024_2014_MOESM3_ESM.xlsx-4_G3_GISTIC_del-2p15
Genes (12): B3GNT2 CCT4 COMMD1 DEMA1 FAM161A PAPOLG PEX13 PUS10 REL SANBR USP34 XPO1

Column: 41588_2024_2014_MOESM3_ESM.xlsx-4_G3_GISTIC_del-7q33
Genes (18): AKR1D1 ATP6V0A4 CLEC2L CREB3L2 HIPK2 IFT56 KDM7A KIAA1549 KLRG2 LUC7L2 PARP12 SVOPL TBXAS1 TMEM213 TRIM24 UBN2 ZC3HAV1 ZC3HAV1L

Column: 41588_2024_2014_MOESM3_ESM.xlsx-4_G3_GISTIC_del-12p11_21
Genes (12): AMN1 BICD1 DDX11 DENND5B DNM1L ETFBKMT FGD4 H3-5 PKP2 RESF1 SINHCAF YARS2

Column: 41588_2024_2014_MOESM3_ESM.xlsx-4_G3_GISTIC_del-14q13_2
Genes (12): BAZ1A CFL2 EAPP FAM177A1 INSM2 NFKBIA PPP2R3C PRORP PSMA6 SNX6 SPTSSA SRP54

Column: 41588_2024_2014_MOESM3_ESM.xlsx-4_G3_GISTIC_del-19p13_3
Genes (115): ABCA7 ABHD17A ADAMTSL5 ADAT3 AMH AP3D1 APC2 ARHGAP45 ARID3A ATP5F1D ATP8B3 AZU1 BSG BTBD2 C19orf25 C2CD4C CACTIN CBARP CDC34 CELF5 CFD CIMAP1D CIRBP CNN2 CSNK1G2 DAZAP1 DIRAS1 DOHH DOT1L EFNA2 ELANE FAM174C FGF22 FSTL3 FZR1 GADD45B GAMT GIPC3 GNA11 GNA15 GNG7 GPX4 GRIN3B GZMM HCN2 HMG20B IZUMO4 JSRP1 KISS1R KLF16 LINGO3 LMNB2 LSM7 MADCAM1 MBD3 MED16 MEX3D MFSD12 MIDN MIER2 MISP MKNK2 MOB3A NCLN NDUFS7 NFIC OAZ1 ONECUT3 OR4F17 PALM PCSK4 PEAK3 PLEKHJ1 PLK5 PLPP2 PLPPR3 POLR2E POLRMT PRSS57 PRTN3 PTBP1 R3HDM4 REEP6 REXO1 RNF126 RPS15 S1PR4 SBNO2 SCAMP4 SF3A2 SGTA SHC2 SLC39A3 SMIM24 SPMAP2 SPPL2B STK11 TBXA2R TCF3 TEKTIP1 THOP1 TIMM13 TLE2 TLE5 TLE6 TMEM259 TMPRSS9 TPGS1 UQCR11 WDR18 ZNF554 ZNF555 ZNF556 ZNF57 ZNF77

Column: 41588_2024_2014_MOESM3_ESM.xlsx-4_G3_GISTIC_del-12q24_31
Genes (75): ABCB9 ACADS ANAPC5 ARL6IP4 ATP6V0A2 B3GNT4 BCL7A BICDL1 C12orf43 CABP1 CAMKK2 CCDC62 CDK2AP1 CFAP251 CLIP1 COQ5 COX6A1 DDX55 DENR DIABLO DNAH10 DYNLL1 EIF2B1 GATC GCN1 GTF2H3 HCAR1 HCAR2 HCAR3 HIP1R HNF1A HPD IL31 KDM2B KMT5A KNTC1 LRRC43 MLEC MLXIP MORN3 MPHOSPH9 MSI1 MTRFR OASL OGFOD2 ORAI1 P2RX4 P2RX7 PITPNM2 PLA2G1B POP5 PSMD9 PXN RAB35 RHOF RILPL1 RILPL2 RNF10 RNF34 RPLP0 RSRC2 SBNO1 SETD1B SIRT4 SNRNP35 SPPL3 SRSF9 TCTN2 TMED2 TMEM120B TRIAP1 UNC119B VPS33A VPS37B ZCCHC8

Column: 41588_2024_2014_MOESM3_ESM.xlsx-4_G3_GISTIC_del-10q21_3
Genes (19): ATOH7 CCAR1 DDX21 DDX50 DNA2 HERC4 HKDC1 HNRNPH3 KIFBP MYPN PBLD RUFY2 SIRT1 SLC25A16 SRGN STOX1 SUPV3L1 TET1 VPS26A

Column: 41588_2024_2014_MOESM3_ESM.xlsx-4_G3_GISTIC_del-1q32_1
Genes (5): AVPR1B CTSE RHEX RUMY1 SRGAP2

Column: 41588_2024_2014_MOESM3_ESM.xlsx-4_G3_GISTIC_del-19q13_12
Genes (27): ZFP14 ZFP30 ZFP82 ZNF260 ZNF345 ZNF382 ZNF383 ZNF420 ZNF461 ZNF527 ZNF529 ZNF540 ZNF566 ZNF567 ZNF568 ZNF569 ZNF570 ZNF571 ZNF573 ZNF585A ZNF585B ZNF607 ZNF790 ZNF793 ZNF829 ZNF850 ZNF875

Column: 41588_2024_2014_MOESM3_ESM.xlsx-4_G3_GISTIC_del-17q22
Genes (26): APPBP2 BCAS3 CA4 CHCT1 CLTC DHX40 GDPD1 HEATR6 MTMR4 PPM1D PPM1E PRR11 PTRH2 RAD51C RNFT1 RPS6KB1 SEPTIN4 SKA2 SMG8 TBX2 TEX14 TRIM37 TUBD1 USP32 VMP1 YPEL2

Column: 41588_2024_2014_MOESM3_ESM.xlsx-4_G3_GISTIC_del-7p22_3
Genes (32): ADAP1 AMZ1 BRAT1 CHLSN CHST12 COX19 CYP2W1 DNAAF5 EIF3B ELFN1 FAM20C GET4 GNA12 GPER1 GPR146 INTS1 IQCE LFNG MAD1L1 MAFK MICALL2 MRM2 NUDT1 PDGFA PRKAR1B PSMG3 SNX8 SUN1 TMEM184A TTYH3 UNCX ZFAND2A

Column: 41588_2024_2014_MOESM3_ESM.xlsx-4_G3_GISTIC_del-17q11_2
Genes (8): C17orf75 CDK5R1 LRRC37B PSMD11 RHBDL3 RHOT1 SUZ12 ZNF207

Column: 41588_2024_2014_MOESM3_ESM.xlsx-4_G3_GISTIC_del-22q13_2
Genes (124): A4GALT ACO2 ACR ADM2 ADSL ALG12 ARFGAP3 ARHGAP8 ARSA ATP5MGL ATXN10 BIK BRD1 CCDC134 CDPF1 CELSR1 CENPM CERK CHADL CHKB CIMAP1B CPT1B CRELD2 CSDC2 CYB5R3 CYP2D6 CYP2D7 DENND6B DESI1 DNAJB7 EFCAB6 EP300 FBLN1 GRAMD4 GTSE1 HDAC10 IL17REL KIAA0930 KLHDC7B L3MBTL2 LMF2 MAPK11 MAPK12 MAPK8IP2 MCAT MCHR1 MEI1 MIOX MLC1 MOV10L1 MPPED1 MRTFA NAGA NCAPH2 NDUFA6 NFAM1 NUP50 PACSIN2 PANX2 PARVB PARVG PHETA2 PHF21B PHF5A PIM3 PKDREJ PLXNB2 PMM1 PNPLA3 PNPLA5 POLDIP3 POLR3H PPARA PPP6R2 PRR5 PRR5-ARHGAP8 RABL2B RANGAP1 RBX1 RIBC2 RRP7A RTL6 SAMM50 SBF1 SCO2 SCUBE1 SELENOO SERHL2 SGSM3 SHANK3 SHISA8 SHISAL1 SIRAL2 SLC25A17 SMC1B SMDT1 SMIM45 SNU13 SREBF2 ST13 SULT4A1 SYCE3 TAFA5 TBC1D22A TCF20 TEF TNFRSF13C TNRC6B TOB2 TRABD TRMU TSPO TTC38 TTLL1 TTLL12 TUBGCP6 TYMP UPK3A WBP2NL WNT7B XPNPEP3 XRCC6 ZBED4 ZC3H7B

Column: 41588_2024_2014_MOESM3_ESM.xlsx-4_G3_GISTIC_del-9p22_1
Genes (6): DENND4C HAUS6 PLIN2 RPS6 RRAGA SAXO1

Column: 41588_2024_2014_MOESM3_ESM.xlsx-4_G3_GISTIC_del-20q13_33
Genes (42): ABHD16B ARFGAP1 ARFRP1 BHLHE23 BIRC7 C20orf204 CHRNA4 COL20A1 DIDO1 DNAJC5 EEF1A2 FNDC11 GID8 GMEB2 HELZ2 KCNQ2 LIME1 LKAAEAR1 MYT1 NKAIN4 NPBWR2 OPRL1 PCMTD2 PPDPF PRPF6 PTK6 RGS19 RTEL1 SAMD10 SLC17A9 SLC2A4RG SOX18 SRMS STMN3 TCEA2 TNFRSF6B TPD52L2 UCKL1 YTHDF1 ZBTB46 ZGPAT ZNF512B

Column: 41588_2024_2014_MOESM3_ESM.xlsx-4_G3_GISTIC_del-11q25
Genes (7): ACAD8 B3GAT1 GLB1L2 GLB1L3 NCAPD3 THYN1 VPS26B

Column: 41588_2024_2014_MOESM3_ESM.xlsx-4_G3_GISTIC_del-10q26_3; 41588_2024_2014_MOESM3_ESM.xlsx-7_SHH_GISTIC_amp-10q26_3; 41588_2024_2014_MOESM3_ESM.xlsx-10_WNT_GISTIC_del-10q26_3
Genes (21): ADAM8 ADGRA1 CALY CFAP46 CYP2E1 DUX4 ECHS1 FRG2B FUOM INPP5A KNDC1 MTG1 NKX6-2 PAOX PRAP1 SPRN SYCE1 TUBGCP2 UTF1 VENTX ZNF511

Column: 41588_2024_2014_MOESM3_ESM.xlsx-4_G3_GISTIC_del-1q21_2
Genes (12): FCGR1A H2BC18 H3C13 H4C14 H4C15 NBPF14 NBPF15 PPIAL4A PPIAL4C PPIAL4D PPIAL4E PPIAL4F

Column: 41588_2024_2014_MOESM3_ESM.xlsx-4_G3_GISTIC_del-11q11
Genes (5): OR4C11 OR4C16 OR4C6 OR4P4 OR4S2

Column: 41588_2024_2014_MOESM3_ESM.xlsx-4_G3_GISTIC_del-11q22_3
Genes (10): ACAT1 ALKBH8 ATM C11orf65 CUL5 ELMOD1 NPAT RAB39A SLC35F2 SLN

Column: 41588_2024_2014_MOESM3_ESM.xlsx-4_G3_GISTIC_del-6q13
Genes (11): CD109 CGAS DDX43 DPPA5 EEF1A1 KHDC1 KHDC1L KHDC3L MTO1 OOEP SLC17A5

Column: 41588_2024_2014_MOESM3_ESM.xlsx-5_G4_GISTIC_amp-12q24_31
Genes (7): COX6A1 GATC MSI1 PLA2G1B SIRT4 SRSF9 TRIAP1

Column: 41588_2024_2014_MOESM3_ESM.xlsx-5_G4_GISTIC_amp-7q21_2
Genes (7): ANKIB1 CDK6 FAM133B GATAD1 KRIT1 PEX1 RBM48

Column: 41588_2024_2014_MOESM3_ESM.xlsx-5_G4_GISTIC_amp-19p13_3
Genes (10): AZU1 CFD ELANE MED16 MISP PALM PLPPR3 PRSS57 PRTN3 PTBP1

Column: 41588_2024_2014_MOESM3_ESM.xlsx-5_G4_GISTIC_amp-4p16_3
Genes (46): ADD1 ASPNAT ATP5ME CPLX1 CTBP1 DGKQ FAM193A FAM53A FGFR3 FGFRL1 GAK GRK4 HAUS3 HTT IDUA LETM1 MAEA MXD4 MYL5 NELFA NICOL1 NOP14 NSD2 PCGF3 PDE6B PIGG POLN RNF212 RNF4 SH3BP2 SLBP SLC26A1 SLC49A3 SLC75A1 SPON2 TACC3 TMEM129 TMEM175 TNIP2 UVSSA ZFYVE28 ZNF141 ZNF595 ZNF718 ZNF721 ZNF732

Column: 41588_2024_2014_MOESM3_ESM.xlsx-5_G4_GISTIC_amp-15q26_1
Genes (121): ABHD17C ABHD2 ACAN ADAMTS17 ADAMTSL3 AEN AGBL1 AKAP13 ALDH1A3 ALPK3 ANKRD34C ANPEP AP3B2 AP3S2 ARNT2 ARPIN-AP3S2 ARRDC4 ASB7 BCL2A1 BLM BNC1 BTBD1 C15orf40 CEMIP CERS3 CFAP161 CHD2 CHSY1 CIB1 CPEB1 CRTC3 DET1 FAH FAM174B FANCI FES FSD2 FURIN GDPGP1 GOLGA6L10 GOLGA6L9 HAPLN3 HDDC3 HDGFL3 HOMER2 IDH2 IGF1R IL16 IQGAP1 ISG20 KIF7 KLHL25 LINS1 LRRC28 LRRK1 LYSMD4 MAN2A2 MCTP2 MEF2A MESD MESP1 MESP2 MEX3B MFGE8 MINAR1 MRPL46 MRPS11 MTHFS NGRN NMB NR2F2 NTRK3 OR4F15 OR4F6 PCSK6 PDE8A PEX11A PGPEP1L PLIN1 POLG PRC1 RAMAC RASGRF1 RCCD1 RGMA RHCG RLBP1 RPS17 SAXO2 SEC11A SELENOS SEMA4B SH3GL3 SLC28A1 SLCO3A1 SNRPA1 SPATS1 ST20-MTHFS ST8SIA2 STARD5 SV2B SYNM TARS3 TICRR TLNRD1 TM2D3 TM6SF1 TMC3 TMED3 TTC23 TTLL13 UNC45A VPS33B WDR73 WDR93 WHAMM ZFAND6 ZNF592 ZNF710 ZNF774 ZSCAN2

Column: 41588_2024_2014_MOESM3_ESM.xlsx-5_G4_GISTIC_amp-17q25_3
Genes (211): AANAT ABCA10 ABCA5 ABCA6 ABCA8 ABCA9 ACOX1 ACTG1 AFMID ALYREF AMZ2 ANAPC11 ARHGDIA ARL16 ARMC7 ARSG ASPSCR1 ATP5PD BAHCC1 BAIAP2 BIRC5 BPTF BTBD17 C17orf58 C1QTNF1 CANT1 CARD14 CASKIN2 CBX2 CBX4 CBX8 CCDC137 CCDC40 CCDC57 CD300A CD300C CD300E CD300LB CD300LD CD300LF CD7 CDC42EP4 CDK3 CDR2L CHMP6 COG1 CPSF4L CSNK1D CYBC1 CYGB CYTH1 DCXR DNAH17 DNAI2 DUS1L EIF4A3 ENDOV ENGASE ENPP7 ERLN EVPL EXOC7 FAAP100 FADS6 FAM20A FASN FBF1 FDXR FN3K FN3KRP FOXJ1 FOXK2 FSCN2 GAA GALK1 GALR2 GCGR GGA3 GPR142 GPRC5C GPS1 GRB2 GRIN2C H3-3B HEXD HGS HID1 IL40 ITGB4 JMJD6 JPT1 KCNJ16 KCNJ2 KCTD2 KIF19 KPNA2 LGALS3BP LLGL2 LMTK1 LRRC45 MAFG MAP2K6 MCRIP1 METRNL METTL23 MFSD11 MGAT5B MIF4GD MRPL12 MRPL38 MRPL58 MRPS7 MTNAP1 MXRA7 MYADML2 MYO15B NARF NAT9 NDUFAF8 NHERF1 NOL11 NOTUM NPB NPLOC4 NPTX1 NT5C NUP85 OGFOD3 OTOP2 OTOP3 OXLD1 P4HB PCYT2 PDE6G PGS1 PITPNC1 PPP1R27 PRCD PRKAR1A PRPSAP1 PVALEF PYCR1 QRICH2 QTGAL RAB37 RAB40B RAC3 RBFOX3 RECQL5 RFNG RHBDF2 RNF157 RNF213 RPL38 RPTOR SAP30BP SDK2 SEC14L1 SECTM1 SGSH SIRT7 SLC16A3 SLC16A5 SLC16A6 SLC25A10 SLC25A19 SLC26A11 SLC38A10 SLC38A12 SLC39A11 SMIM5 SOCS3 SOX9 SPHK1 SRP68 SRSF2 SSTR2 ST6GALNAC1 ST6GALNAC2 SUMO2 SYNGR2 TBC1D16 TBCD TEN1 TEPSIN TEX19 TIMP2 TK1 TMC6 TMC8 TMEM235 TMEM94 TNRC6C TRIM47 TRIM65 TSEN54 TSPAN10 TTYH2 UBALD2 UBE2O UNC13D UNK USH1G USP36 UTS2R VCF1 WBP2 WDR45B WIPI1 ZACN ZNF750

Column: 41588_2024_2014_MOESM3_ESM.xlsx-6_G4_GISTIC_del-5q35_3
Genes (112): ADAMTS2 ARL10 ATP6V0E1 B4GALT7 BNIP1 BOD1 BTNL3 BTNL8 BTNL9 C5orf47 CANX CBY3 CDHR2 CLK4 CLTB CNOT6 COL23A1 CPEB4 CPLX2 CREBRF DBN1 DDX41 DOK3 DRD1 DUSP1 EFCAB9 EIF4E1B ERGIC1 F12 FAF2 FAM153A FAM193B FBXW11 FGF18 FGFR4 FLT4 GFPT2 GMCL2 GPRIN1 GRK6 GRM6 HIGD2A HK3 HNRNPAB HNRNPH1 HRH2 KIAA1191 LMAN2 LTC4S MAML1 MAPK9 MGAT1 MGAT4B MRNIP MSX2 MXD3 N4BP3 NEURL1B NHP2 NKX2-5 NOP16 NPM1 NSD1 NSG2 OR2V2 OR2Y1 OR4F16 OR4F29 OR4F3 PDLIM7 PFN3 PHYKPL PRELID1 PROP1 PRR7 RAB24 RACK1 RASGEF1C RGS14 RMND5B RNF130 RNF44 RPL26L1 RUFY1 SCGB3A1 SFXN1 SH3PXD2B SIMC1 SLC34A1 SNCB SQSTM1 STC2 STK10 TBC1D9B THOC3 TLX3 TMED9 TRIM41 TRIM52 TRIM7 TSPAN17 UBTD2 UIMC1 UNC5A ZFP2 ZFP62 ZNF346 ZNF354A ZNF354B ZNF354C ZNF454 ZNF879

Column: 41588_2024_2014_MOESM3_ESM.xlsx-6_G4_GISTIC_del-8q24_3
Genes (6): CCDC166 GFUS PYCR3 TIGD5 ZNF623 ZNF707

Column: 41588_2024_2014_MOESM3_ESM.xlsx-6_G4_GISTIC_del-16q24_3
Genes (60): ACSF3 ANKRD11 APRT BANP C16orf95 CA5A CBFA2T3 CDH15 CDK10 CDT1 CHMP1A CIBAR2 CLMB COX4I1 CPNE7 CTU2 CYBA DBNDD1 DEF8 DPEP1 DRC4 EMC8 FANCA FBXO31 FOXC2 FOXF1 FOXL1 GALNS GINS2 GSE1 IL17C IRF8 JPH3 KLHDC4 MAP1LC3B MC1R MTHFSD MVD PABPN1L PIEZO1 PRDM7 RNF166 RPL13 SLC22A31 SLC7A5 SNAI3 SPATA2L SPATA33 SPG7 SPIRE2 TCF25 TRAPPC2L TUBB3 VPS9D1 ZC3H18 ZCCHC14 ZFPM1 ZNF276 ZNF469 ZNF778

Column: 41588_2024_2014_MOESM3_ESM.xlsx-6_G4_GISTIC_del-2q33_2
Genes (10): BMPR2 CARF CYP20A1 FAM117B FZD7 ICA1L NBEAL1 NOP58 SUMO1 WDR12

Column: 41588_2024_2014_MOESM3_ESM.xlsx-6_G4_GISTIC_del-8p23_2
Genes (78): AGPAT5 ANGPT2 ARHGEF10 BLK C8orf74 CLDN23 CLN8 CSMD1 CTSB DEFA1 DEFA1B DEFA3 DEFA4 DEFA5 DEFA6 DEFB1 DEFB103A DEFB103B DEFB104A DEFB104B DEFB105A DEFB105B DEFB106A DEFB106B DEFB107A DEFB107B DEFB109B DEFB130A DEFB134 DEFB135 DEFB136 DEFB4A DEFB4B DLGAP2 ERI1 ERICH1 FAM167A FAM86B1 FAM86B2 FAM90A10 FAM90A13 FAM90A14 FAM90A18 FAM90A19 FAM90A20 FAM90A5 FAM90A7 FAM90A8 FAM90A9 FBXO25 FDFT1 GATA4 KBTBD11 LONRF1 MCPH1 MFHAS1 MSRA MTMR9 MYOM2 NEIL2 OR4F21 PINX1 PPP1R3B PRAG1 PRSS55 RP1L1 SLC35G5 SOX7 SPAG11A SPAG11B TDRP TNKS USP17L2 XKR5 XKR6 ZNF596 ZNF705D ZNF705G

Column: 41588_2024_2014_MOESM3_ESM.xlsx-6_G4_GISTIC_del-22q13_33
Genes (46): ACR ADM2 ALG12 ARSA BRD1 CDPF1 CELSR1 CERK CHKB CIMAP1B CPT1B CRELD2 DENND6B GRAMD4 GTSE1 HDAC10 IL17REL KLHDC7B LMF2 MAPK11 MAPK12 MAPK8IP2 MIOX MLC1 MOV10L1 NCAPH2 PANX2 PIM3 PKDREJ PLXNB2 PPARA PPP6R2 RABL2B SBF1 SCO2 SELENOO SHANK3 SYCE3 TAFA5 TBC1D22A TRABD TRMU TTC38 TUBGCP6 TYMP ZBED4

Column: 41588_2024_2014_MOESM3_ESM.xlsx-6_G4_GISTIC_del-3q29
Genes (34): ACAP2 APOD BDH1 CEP19 DLG1 DRC9 DYNLT2B FBXO45 FYTTD1 LMLN LRCH3 MELTF MUC20 MUC4 NCBP2 NRROS PAK2 PCYT1A PIGX PIGZ PPP1R2 RNF168 RPL35A RUBCN SENP5 SLC51A SMCO1 TFRC TM4SF19 TNK2 UBXN7 WDR53 XXYLT1 ZDHHC19

Column: 41588_2024_2014_MOESM3_ESM.xlsx-6_G4_GISTIC_del-3p21_31
Genes (44): AMT ARIH2 ATRIP C3orf62 CAMP CCDC51 CCDC71 CDC25A CELSR3 COL7A1 DAG1 DALRD3 FBXW12 GPX1 IHO1 IMPDH2 IP6K2 KLHDC8B LAMB2 MAP4 NCKIPSD NDUFAF3 NICN1 NME6 P4HTM PFKFB4 PLXNB1 PRKAR2A QRICH1 RHOA SHISA5 SLC25A20 SLC26A6 SPINK8 TCTA TMA7 TMEM89 TREX1 UCN2 UQCRC1 USP19 USP4 WDR6 ZNF589

Column: 41588_2024_2014_MOESM3_ESM.xlsx-6_G4_GISTIC_del-16p13_3
Genes (103): ANTKMT ARHGDIG AXIN1 BAIAP3 BRICD5 C1QTNF8 CACNA1H CAPN15 CASKIN1 CCDC154 CCDC78 CHTF18 CIAO3 CLCN7 CRAMP1 DECR2 DNASE1L2 E4F1 ECI1 EME2 FAHD1 FAM234A FBXL16 GFER GNG13 GNPTG HAGH HAGHL HBA1 HBA2 HBM HBQ1 HBZ HS3ST6 IFT140 IGFALS JMJD8 LMF1 LUC7L MAPK8IP3 MCRIP2 MEIOB METRN METTL26 MLST8 MPG MRPL28 MRPS34 MSLN MSRB1 NDUFB10 NHERF2 NHLRC4 NME3 NME4 NOXO1 NPRL3 NPW NTHL1 NUBP2 PDIA2 PGAP6 PGP PIGQ PKD1 POLR3K PRR35 PTX4 RAB11FIP3 RAB26 RAB40C RGS11 RHBDF1 RHBDL1 RHOT2 RNF151 RNPS1 RPL3L RPS2 RPUSD1 SNRNP25 SOX8 SPSB3 SSTR5 STUB1 SYNGR3 TBL3 TELO2 TMEM204 TPSAB1 TPSB2 TPSD1 TPSG1 TRAF7 TSC2 TSR3 UBE2I UNKL UQCC4 WDR24 WDR90 WFIKKN1 ZNF598

Column: 41588_2024_2014_MOESM3_ESM.xlsx-6_G4_GISTIC_del-4p14
Genes (10): CHRNA9 LIAS N4BP2 PDS5A RBM47 RHOH RPL9 SMIM14 UBE2K UGDH

Column: 41588_2024_2014_MOESM3_ESM.xlsx-6_G4_GISTIC_del-14q13_1
Genes (11): BAZ1A CFL2 EAPP FAM177A1 INSM2 NFKBIA PPP2R3C PRORP PSMA6 SNX6 SRP54

Column: 41588_2024_2014_MOESM3_ESM.xlsx-6_G4_GISTIC_del-10q26_3
Genes (20): ADAM8 ADGRA1 CALY CFAP46 CYP2E1 DUX4 ECHS1 FRG2B FUOM KNDC1 MTG1 NKX6-2 PAOX PRAP1 SPRN SYCE1 TUBGCP2 UTF1 VENTX ZNF511

Column: 41588_2024_2014_MOESM3_ESM.xlsx-6_G4_GISTIC_del-1p36_33
Genes (68): ACAP3 ACTRT2 AGRN ANKRD65 ARHGEF16 ATAD3A ATAD3B ATAD3C AURKAIP1 B3GALT6 C1QTNF12 C1orf159 CALML6 CCNL2 CDK11A CDK11B CFAP74 CPTP DVL1 FAAP20 FNDC10 GABRD GNB1 HES4 HES5 INTS11 ISG15 KLHL17 MIB2 MMEL1 MMP23B MORN1 MRPL20 MXRA8 NADK NOC2L OR4F16 OR4F29 OR4F3 OR4F5 PANK4 PERM1 PEX10 PLCH2 PLEKHN1 PRDM16 PRKCZ PRXL2B PUSL1 RER1 RNF223 SAMD11 SCNN1D SDF4 SKI SLC35E2B SSU72 TAS1R3 TMEM240 TMEM278 TMEM52 TNFRSF14 TNFRSF18 TNFRSF4 TTC34 TTLL10 UBE2J2 VWA1

Column: 41588_2024_2014_MOESM3_ESM.xlsx-6_G4_GISTIC_del-12p11_21
Genes (6): AMN1 BICD1 ETFBKMT FGD4 H3-5 RESF1

Column: 41588_2024_2014_MOESM3_ESM.xlsx-6_G4_GISTIC_del-1q21_2; 41588_2024_2014_MOESM3_ESM.xlsx-8_SHH_GISTIC_del-1q21_2
Genes (8): H2BC18 NBPF14 NBPF15 PPIAL4A PPIAL4C PPIAL4D PPIAL4E PPIAL4F

Column: 41588_2024_2014_MOESM3_ESM.xlsx-6_G4_GISTIC_del-16q22_1
Genes (93): AARS1 ACD AGRP ATP6V0D1 B3GNT9 C16orf86 CA7 CARMIL2 CBFB CDH1 CDH16 CDH3 CENPT CES2 CES3 CES4A CHTF8 CIAO2B CLEC18A CLEC18C COG4 COG8 CTCF CTRL CYB5B DDX19A DDX19B DDX28 DPEP2 DPEP3 DUS2 E2F4 EDC4 ELMO3 ENKD1 ESRP2 EXOC3L1 EXOSC6 FBXL8 FCSK FHOD1 GFOD2 HAS3 HSD11B2 HSF4 IL34 KCTD19 LCAT LRRC36 MATCAP1 MTSS2 NFAT5 NFATC3 NIP7 NOB1 NOL3 NQO1 NRN1L NUTF2 PARD6A PDF PDP2 PDPR PHAF1 PLA2G15 PLEKHG4 PRMT7 PSKH1 PSMB10 RANBP10 RIPOR1 RRAD SF3B3 SLC12A4 SLC7A6 SLC7A6OS SLC9A5 SMPD3 SNTB2 ST3GAL2 TANGO6 TERF2 THAP11 TMED6 TMEM208 TPPP3 TRADD TSNAXIP1 UTP4 VPS4A WWP2 ZDHHC1 ZFP90

Column: 41588_2024_2014_MOESM3_ESM.xlsx-6_G4_GISTIC_del-7q11_23
Genes (40): ABHD11 BAZ1B BCL7B BUD23 CASTOR2 CCL24 CCL26 CLDN3 CLDN4 CLIP2 DNAJC30 EIF4H ELN FKBP6 FZD9 GTF2I GTF2IRD1 GTF2IRD2 GTF2IRD2B HIP1 LAT2 LIMK1 METTL27 MLXIPL NCF1 NSUN5 POM121 POM121C RCC1L RFC2 SPDYE5 SPDYE8 STX1A TBL2 TMEM270 TRIM50 TRIM73 TRIM74 TYW1B VPS37D

Column: 41588_2024_2014_MOESM3_ESM.xlsx-6_G4_GISTIC_del-1p35_3
Genes (18): ATP5IF1 DNAJC8 EYA3 GMEB1 MED18 OPRD1 PHACTR4 PTAFR RAB42 RCC1 RPA2 SESN2 SMPDL3B TAF12 THEMIS2 TRNAU1AP XKR8 YTHDF2

Column: 41588_2024_2014_MOESM3_ESM.xlsx-6_G4_GISTIC_del-8p11_21
Genes (17): AP3M2 CHRNA6 CHRNB3 DKK4 FNTA HGSNAT HOOK3 IKBKB PLAT POLB POMK POTEA RNF170 SLC20A2 SMIM19 THAP1 VDAC3

Column: 41588_2024_2014_MOESM3_ESM.xlsx-6_G4_GISTIC_del-20q13_33
Genes (38): ABHD16B ARFGAP1 ARFRP1 BIRC7 C20orf204 CHRNA4 COL20A1 DNAJC5 EEF1A2 FNDC11 GMEB2 HELZ2 KCNQ2 LIME1 LKAAEAR1 MYT1 NKAIN4 NPBWR2 OPRL1 PCMTD2 PPDPF PRPF6 PTK6 RGS19 RTEL1 SAMD10 SLC2A4RG SOX18 SRMS STMN3 TCEA2 TNFRSF6B TPD52L2 UCKL1 YTHDF1 ZBTB46 ZGPAT ZNF512B

Column: 41588_2024_2014_MOESM3_ESM.xlsx-6_G4_GISTIC_del-6q13
Genes (9): CGAS DDX43 DPPA5 EEF1A1 KHDC1 KHDC3L MTO1 OOEP SLC17A5

Column: 41588_2024_2014_MOESM3_ESM.xlsx-6_G4_GISTIC_del-19p13_3
Genes (75): ABCA7 ABHD17A ADAMTSL5 ADAT3 AP3D1 APC2 ARHGAP45 ARID3A ATP5F1D ATP8B3 AZU1 BSG BTBD2 C19orf25 C2CD4C CBARP CDC34 CFD CIMAP1D CIRBP CNN2 CSNK1G2 DAZAP1 DOT1L EFNA2 ELANE FAM174C FGF22 FSTL3 GAMT GPX4 GRIN3B GZMM HCN2 IZUMO4 KISS1R KLF16 MADCAM1 MBD3 MED16 MEX3D MIDN MIER2 MISP MKNK2 MOB3A NDUFS7 ONECUT3 OR4F17 PALM PCSK4 PLEKHJ1 PLK5 PLPP2 PLPPR3 POLR2E POLRMT PRSS57 PRTN3 PTBP1 R3HDM4 REEP6 REXO1 RNF126 RPS15 SBNO2 SCAMP4 SHC2 SPMAP2 STK11 TCF3 TMEM259 TPGS1 UQCR11 WDR18

Column: 41588_2024_2014_MOESM3_ESM.xlsx-6_G4_GISTIC_del-5p15_33
Genes (21): AHRR BRD9 CCDC127 CEP72 CLPTM1L EXOC3 LPCAT1 LRRC14B NKD2 PDCD6 PLEKHG4B SDHA SLC12A7 SLC6A18 SLC6A19 SLC6A3 SLC9A3 TERT TPPP TRIP13 ZDHHC11

Column: 41588_2024_2014_MOESM3_ESM.xlsx-6_G4_GISTIC_del-2p15
Genes (11): B3GNT2 CCT4 COMMD1 DEMA1 FAM161A PEX13 PUS10 REL SANBR USP34 XPO1

Column: 41588_2024_2014_MOESM3_ESM.xlsx-6_G4_GISTIC_del-9q34_3
Genes (40): ABO ADAMTS13 ADAMTSL2 BRD3 BRD3OS CACFD1 CEL COL5A1 DBH FAM163B FCN1 FCN2 GBGT1 GLT6D1 GTF3C5 LCN1 LCN9 MED22 MRPS2 MYMK OBP2A OBP2B OLFM1 PAEP PIERCE1 PPP1R26 RALGDS REXO4 RPL7A RXRA SARDH SLC2A6 SOHLH1 STKLD1 SURF1 SURF2 SURF4 SURF6 VAV2 WDR5

Column: 41588_2024_2014_MOESM3_ESM.xlsx-6_G4_GISTIC_del-2q37_3
Genes (34): AGXT ANKMY1 ANO7 AQP12A AQP12B ATG4B BOK CAPN10 COPS9 D2HGDH DTYMK DUSP28 FARP2 GAL3ST2 GPC1 GPR35 HDLBP ING5 KIF1A MAB21L4 MTERF4 NDUFA10 NEU4 OR6B2 OR6B3 OTOS PASK PDCD1 PPP1R7 PRR21 RNPEPL1 SNED1 STK25 THAP4

Column: 41588_2024_2014_MOESM3_ESM.xlsx-6_G4_GISTIC_del-11p15_5
Genes (73): ANO9 AP2A2 ASCL2 B4GALNT4 BET1L BRSK2 C11orf21 CD151 CD81 CDHR5 CEND1 CHID1 CIMAP1A CRACR2B CTSD DEAF1 DRD4 DUSP8 EPS8L2 GATD1 HRAS IFITM1 IFITM10 IFITM2 IFITM3 IFITM5 IGF2 INS INS-IGF2 IRF7 KRTAP5-1 KRTAP5-2 KRTAP5-3 KRTAP5-4 KRTAP5-5 KRTAP5-6 LMNTD2 LRRC56 LSP1 MOB2 MRPL23 MUC2 MUC5B MUC6 NLRP6 PGGHG PHRF1 PIDD1 PKP3 PNPLA2 POLR2L PSMD13 PTDSS2 RASSF7 RIC8A RNH1 RPLP2 SCGB1C1 SCT SIGIRR SIRT3 SLC25A22 SYT8 TALDO1 TH TMEM80 TNNI2 TNNT3 TOLLIP TRPM5 TSPAN32 TSPAN4 TSSC4

Column: 41588_2024_2014_MOESM3_ESM.xlsx-6_G4_GISTIC_del-21q22_3
Genes (20): ADARB1 C21orf58 COL18A1 COL6A1 COL6A2 DIP2A FTCD ITGB2 LSS MCM3AP PCBP3 PCNT POFUT2 PRMT2 PTTG1IP S100B SLC19A1 SLX9 SPATC1L YBEY

Column: 41588_2024_2014_MOESM3_ESM.xlsx-6_G4_GISTIC_del-3q22_3
Genes (8): IL20RB MSL2 NCK1 PCCB PPP2R3A SLC35G2 SOX14 STAG1

Column: 41588_2024_2014_MOESM3_ESM.xlsx-6_G4_GISTIC_del-7p22_1
Genes (17): ACTB AIMP2 CCZ1 CYTH3 DAGLB EIF2AK1 FBXL18 FSCN1 GRID2IP KDELR2 OCM PMS2 RAC1 RNF216 RSPH10B RSPH10B2 USP42

Column: 41588_2024_2014_MOESM3_ESM.xlsx-6_G4_GISTIC_del-12q13_12
Genes (26): AQP5 AQP6 ASIC1 ATF1 BIN2 CELA1 CERS5 COX14 CSRNP2 DAZAP2 DIP2B FAM186A GALNT6 GPD1 HIGD1C LARP4 LETMD1 LIMA1 POU6F1 RACGAP1 SLC11A2 SMAGP SMARCD1 TFCP2 TMPRSS12 TMT1A

Column: 41588_2024_2014_MOESM3_ESM.xlsx-6_G4_GISTIC_del-1q32_1
Genes (6): AVPR1B CTSE RHEX RUMY1 SLC26A9 SRGAP2

Column: 41588_2024_2014_MOESM3_ESM.xlsx-6_G4_GISTIC_del-12q24_31
Genes (76): ABCB9 ACADS ANAPC5 ARL6IP4 ATP6V0A2 B3GNT4 BCL7A BICDL1 C12orf43 CABP1 CAMKK2 CCDC62 CDK2AP1 CFAP251 CIT CLIP1 COQ5 COX6A1 DDX55 DENR DIABLO DNAH10 DYNLL1 EIF2B1 GATC GCN1 GTF2H3 HCAR1 HCAR2 HCAR3 HIP1R HNF1A HPD IL31 KDM2B KMT5A KNTC1 LRRC43 MLEC MLXIP MORN3 MPHOSPH9 MSI1 MTRFR OASL OGFOD2 ORAI1 P2RX4 P2RX7 PITPNM2 PLA2G1B POP5 PSMD9 PXN RAB35 RHOF RILPL1 RILPL2 RNF10 RNF34 RPLP0 RSRC2 SBNO1 SETD1B SIRT4 SNRNP35 SPPL3 SRSF9 TCTN2 TMED2 TMEM120B TRIAP1 UNC119B VPS33A VPS37B ZCCHC8

Column: 41588_2024_2014_MOESM3_ESM.xlsx-7_SHH_GISTIC_amp-1p34_2
Genes (7): BMP8B CAP1 MFSD2A MYCL OXCT2 PPIE TRIT1

Column: 41588_2024_2014_MOESM3_ESM.xlsx-7_SHH_GISTIC_amp-17p11_2
Genes (21): ALKBH5 ATPAF2 DRC3 DRG2 EVPLL FLII GID4 LGALS9C LLGL1 MED9 MIEF2 MYO15A PEMT RAI1 RASD1 SHMT1 SMCR8 SREBF1 TBC1D28 TOM1L2 TOP3A

Column: 41588_2024_2014_MOESM3_ESM.xlsx-7_SHH_GISTIC_amp-1q32_1
Genes (13): ETNK2 GOLT1A KISS1 LAX1 MDM4 PIK3C2B PLEKHA6 PPP1R15B REN SNRPE SOX13 ZBED6 ZC3H11A

Column: 41588_2024_2014_MOESM3_ESM.xlsx-7_SHH_GISTIC_amp-3p22_2
Genes (15): ACAA1 ACVR2B CTDSPL DLEC1 EXOG GOLGA4 ITGA9 MYD88 OXSR1 PLCD1 SCN5A SLC22A13 SLC22A14 VILL XYLB

Column: 41588_2024_2014_MOESM3_ESM.xlsx-7_SHH_GISTIC_amp-11q22_1
Genes (21): ANGPTL5 ARHGAP42 BIRC2 BIRC3 CEP126 CFAP300 DCUN1D5 DYNC2H1 MMP1 MMP10 MMP12 MMP13 MMP20 MMP27 MMP3 MMP7 MMP8 PGR TMEM123 TRPC6 YAP1

Column: 41588_2024_2014_MOESM3_ESM.xlsx-7_SHH_GISTIC_amp-7q21_2
Genes (5): CDK6 FAM133B GATAD1 PEX1 RBM48

Column: 41588_2024_2014_MOESM3_ESM.xlsx-7_SHH_GISTIC_amp-3q23
Genes (49): AADACL2 AGTR1 ANKUB1 ATR CHST2 CLRN1 COMMD2 CP CPA3 CPB1 DIPK2A EIF2A ERICH6 GK5 GPR171 GPR87 GYG1 HLTF HPS3 IGSF10 MED12L P2RY12 P2RY13 P2RY14 PAQR9 PCOLCE2 PFN2 PLOD2 PLS1 PLSCR1 PLSCR2 PLSCR4 PLSCR5 RNF13 SELENOT SERP1 SIAH2 SLC9A9 TFDP2 TM4SF1 TM4SF18 TM4SF4 TRPC1 TSC22D2 U2SURP WWTR1 XRN1 ZIC1 ZIC4

Column: 41588_2024_2014_MOESM3_ESM.xlsx-8_SHH_GISTIC_del-17q12
Genes (25): AATF ACACA C17orf78 CCL3 CCL3L1 CCL3L3 CCL4 CCL4L1 CCL4L2 DDX52 DHRS11 DUSP14 GGNBP2 HNF1B LHX1 MRM1 MYO19 PIGW SYNRG TADA2A TBC1D3B TBC1D3C TBC1D3G TBC1D3H ZNHIT3

Column: 41588_2024_2014_MOESM3_ESM.xlsx-8_SHH_GISTIC_del-14q13_2; 41588_2024_2014_MOESM3_ESM.xlsx-10_WNT_GISTIC_del-14q13_2
Genes (14): BAZ1A BRMS1L CFL2 EAPP FAM177A1 INSM2 NFKBIA PPP2R3C PRORP PSMA6 RALGAPA1 SNX6 SPTSSA SRP54
